Gene lists read by software from the paper's tables and supplementary files (Rummagene). Names were converted to human gene symbols, whatever the organism studied; row order is not kept.

Genes (96): LRRTM2, MGMT, PLPP4, TYW3, ANKRD10, DNAI2, MUC5B, AFG2A, SPDYE5, STYXL2, POTEC, PEX19, KLHL11, NR4A2, SPDYE3, CACNA1E, GREM1, ZNF750, EID3, RGP1, POMK, SPDYE1, ACSM4, KPNA5, CD8A, CDHR5, ST6GALNAC2, GOLGA8S, PNLIPRP3, MED11, RNF168, MS4A2, INAFM2, TMEM106A, PALS1, FARP2, NUP214, TRIM3, SNX27, APBB2, HIGD1B, CDO1, ERVFRD-1, ATP8B1, HOXB5, FOSL2, HSH2D, TBC1D20, BRINP2, RPS8, ZNF460, DIRAS2, ZNF785, SERPIND1, KPNA6, NFE2L1, MDM4, DRC2, C6orf118, CCDC89, PTPRA, NDUFAF2, PLCL2, ACTL10, TMEM140, SOX10, CAMK2B, NBPF3, LRIF1, PLXNA4, H1-1, RNFT2, XPNPEP3, FLRT1, USP17L27, ALMS1, PROSER3, SRRM1, TXLNA, HEATR9, VMA21, LIN7C, HIVEP3, SYT14, CELF1, TMC4, RPP38, ALK, PLK5, YEATS2, LILRB3, GADD45B, GRIN2B, TNK1, IGFN1, CCN3
Column: mmc2.xls-Sheet0-2000-2024_QIAGEN_All_rights_reserved

Genes (492): EPHB6, FAM76A, GNG7, GOLGA8T, KLK10, SMIM12, CDK5R2, PLCB1, ANGEL1, FGF14, CCDC24, CZIB, TEX29, DNAH2, RHOJ, ISL2, PDE12, PEMT, TRIB2, CCHCR1, PLA2G7, CD2AP, DES, LAMA1, SRGAP3, SETMAR, TTC5, HECTD1, GFRA1, TCEAL4, FGD3, MYOT, GOLGA8S, CYP20A1, GPR143, C14orf93, OSBPL10, ATP6V1B2, MDM4, SLC3A1, ANAPC16, SALL2, WIPI1, RRM2, WWOX, MEAF6, TOP3A, LRCH2, ARHGAP5, FOXA3, GALNT18, PDE6A, BTD, ANO10, ZNF790, LEFTY1, ZBED3, AMOTL1, INKA1, ZC3H11A, SLC16A7, ZNF124, ATXN2, FAM177A1, ACOT7, DENND1A, KRT6C, NLGN4Y, ZNF468, ANKRD34C, SPNS2, GMPPA, GCNT2, GJA1, ZNF317, TRIM16, TCHP, ISCA1, SBNO2, DEDD, TRMT10C, RPAIN, LHFPL6, CAMKK1, CCDC97, PRELP, P4HA2, RRAGA, AUTS2, TECTA, FGF12, ZNF529, ADAMTSL1, BDNF, ENTPD4, WBP1L, ERC1, HNRNPLL, ATP10A, METTL16, ANKRD30B, CAMK4, LANCL3, CCDC42, MDN1, GNRHR, ACAP1, SSTR5, CCDC181, TPH2, MGMT, ABCG4, YTHDC1, MED29, NEK11, PSG1, ANKRD49, UTP20, CACNA1H, IFI27L1, VAMP3, GPAM, ATF7IP, NBPF3, QSOX2, CARMIL3, MAP1LC3C, CEP72, LPCAT1, SELENBP1, CARHSP1, DYNC1H1, HCCS, FBN2, MC5R, DEF8, NOL9, ENTPD1, CCAR2, CEBPA, POLR3B, GTF3C6, RAB28, C10orf62, SLAIN2, AKAP8, ZNF562, NPL, TMEM176B, CTPS2, ETV7, TRNP1, ABHD10, NDFIP1, ZNF578, SPECC1, C19orf12, TCEAL1, GEMIN8, SP3, VWA2, TRIM45, PTGS2, KLK2, HLCS, SPRY2, PHLDA2, ESF1, SHE, WDR91, SLC25A46, SLC27A6, MRGPRX3, CLIC4, TARS1, ABCC1, CEBPG, TCF19, DGLUCY, ONECUT2, KMT2A, FLG2, ARFGEF3, CASTOR2, POU2AF3, SLC38A2, KANSL1, MUC1, BMERB1, FNDC3A, PDLIM4, SPTSSA, ARSF, CTAGE1, KCNB2, USP6, HELB, SELE, PCYT2, GULP1, USP49, TOB2, HOATZ, ABCA6, LIPE, PTPRCAP, GNPAT, GANAB, FPGT, ODC1, XIRP2, GJC2, SPSB1, TNF, PTPRC, HGFAC, EID3, VAT1L, HCFC1, SLFNL1, NOP14, KCNV1, LUC7L, CECR2, RTN4RL1, FBXO32, ATP5F1E, DHRS7, AMMECR1, MST1, NEO1, USP35, STYXL2, NF1, ZHX1, APH1B, AKAP17A, TLCD2, ENTPD5, UBN1, RBMS1, CCDC86, RUNX3, DCTN2, CSTF1, ZNF620, DYM, RORB, PMVK, PLAAT3, PHKG1, MYLK, SH3GLB1, KLHL38, MESD, KRT31, CIITA, CACHD1, FLG, COG3, PTPRA, ACER1, LRP12, UBQLNL, KRT33A, AGPS, RCN3, NCOA7, PRSS16, KIAA1191, ARHGAP9, SLC71A2, CAP2, PRLR, TYW1, SYT7, PPP1R10, TMEM236, MED18, ZNF493, ZNF688, OAS1, VANGL2, GAB2, PALMD, GPR20, GALNT5, CLDND2, NOTCH2, CRMP1, STOX2, WDR36, SLC29A2, CCDC88B, LTV1, ABCC4, ANKLE2, ZDHHC14, MOV10L1, DDIAS, OTUB2, GNL2, SNX10, MAPKAPK2, FGD2, SHISAL1, COPA, SLC30A2, PLPP4, MCTP1, C3orf18, KLHL6, AKNA, LMO2, PPP1R12C, SMS, HADHB, OAS2, ACSF2, TEKTIP1, ALDH7A1, SPATS2L, INO80, SLC25A24, URB1, ANTXR1, URB2, SH2D3C, XBP1, HID1, ULBP3, CES1, MYO5C, ZNF660, CHRNA3, HSD17B11, MANF, SART3, FRAT2, IGFN1, PPM1D, KCNJ6, FUT9, SOCS3, TNFRSF21, ZNF34, PFKFB3, ETFB, KBTBD8, NSUN2, AGFG1, MFSD2A, NEDD9, SLC49A4, SYNPO2, CHERP, QSER1, TOX2, WASHC3, PFN4, SMG1, GPC1, NT5E, ZNF829, SLC6A8, PRPF38A, ABHD2, CAB39L, BDH1, NIT1, SMIM19, GPX7, MAN1A2, ZNF142, NOA1, CAMK2B, C12orf42, TJP1, WDR41, AK4, GALNTL6, CACNA1C, IVNS1ABP, MAP4K3, MSL2, CBLN3, RHBDL3, ZNF101, MAFG, MMD2, NRF1, SLC36A1, HJURP, PSG8, ECI1, HAL, MYH13, NRXN3, KCTD10, LYG1, ERVMER34-1, LGI4, CDC16, CD59, HPCAL1, SLC16A5, TGM4, ZNF573, SPATA24, MRO, PTCH1, B4GAT1, N4BP2, RCAN3, ANK1, MICU1, TCAP, MTRR, NDEL1, UTP3, ROBO1, APOL2, ORC2, MLIP, CTTNBP2NL, VWA3B, HOXB13, SYVN1, SLC35A3, ZDHHC18, PLA2G5, HPD, PDXDC1, ODAD2, SLC24A4, SPDEF, PLA2G12A, GABRA1, SLC25A29, JMY, PAK1IP1, ZNF100, PARD6B, PLEKHF1, RASL11A, JPH1, B4GALT1, PTRHD1, MYOM1, TMEM45B, ATRAID, MAPKAP1, PPM1F, SLC66A3, HOMER2, HRNR, NACC2, MRM2, SLC41A3, POMK, ACSL5, TOX4, AGO2, DRC9, HSP90AA1, ZNF780B, SACS, RAI2, CREG1, SCRN2, HSD17B2, SSPN, MSTN, MASP1, RSPO3, VWA7, ZNF267, JOSD2, LIX1L, POLA2, TENT5C, FAM107B, FEM1C, MYOCD, OR51B5, LAX1, GFPT1, IL17RC, ARID3A, CD37, C14orf119, CEBPZ
Column: mmc3.xls-Sheet0-2000-2024_QIAGEN_All_rights_reserved

Paper: PMC12135382
